Gene lists read by software from the paper's tables and supplementary files (Rummagene). Names were converted to human gene symbols, whatever the organism studied; row order is not kept.

Genes (9): IL4 CXCL8 STAT3 IL6 IL10 CCL2 TNF PTGS2 VEGFA
Column: ECAM2022-5382607.nxml--Target_protein_name
Caption: These 10 proteins were defined as the key targets in the PPI network diagram (**Table 3**)  The key targets of XFC in the treatment of AS (the top 10 nodes ranked by value)IL-6TNFVEGFACXCL8IL-1BPTGS2STAT3CCL2IL-10IL-4

Paper: PMC8967514
